Gene lists read by software from the paper's tables and supplementary files (Rummagene). Names were converted to human gene symbols, whatever the organism studied; row order is not kept.

Genes (20): WAS, ATM, AK2, LIG4, IL10RA, BTK, CD3G, CD8A, IL2RA, NBN, ZAP70, IL2RG, RAG2, PNP, ADA, IL7R, RAG1, CD40LG, FOXP3, JAK3
Column: 1479-5876-11-119.nxml--Genetic_defect
Caption: known as the Omenn syndrome, show extremely low or undetectable TREC levels (see Table **1**)  T- and B-cell immunodeficiencies in which TRECs and KRECs have been evaluatedADAAK2CD3GCD8AIL2RAIL2RGJAK3LIG4PNPRAG1RAG2RMRPZAP70IL7RAunclassifiedCD40LGFOXP3IL10RAIL2RG (p.R222C mutation)partial ADA22q11.2 deletionNBNBTKATMWAS

Paper: PMC3666889
